Paper: PMC10119604
Gene lists read by software from the paper's tables and supplementary files (Rummagene). Names were converted to human gene symbols, whatever the organism studied; row order is not kept.

Column: main.nxml--EBV-positive_DLBCLs_n_99
Caption: was successful for 99 cases, which predominantly had a nongerminal center cell-of-origin (77%, supplemental **Table 1**)  Top 10 recurrent genetic mutations by targeted RNA-seq in our EBV-positive or -negative DLBCL cases and by DNA sequencing in other DLBCL cohortsGeneKMT2DPIM1TP53MYD88BCL2CREBBPCD79BBTG1SGK1TNFRSF14
Genes (10): APC, ASXL1, DNMT3A, ETV6, PTPN11, SMAD4, SOCS1, STAG2, TET2, TP53

Column: main.nxml--Reddy_et_al_2017_n_1001
Genes (10): ACACA, BCL10, CARD11, CD58, CD79B, CREBBP, EZH2, KMT2D, MYD88, TP53

Column: main.nxml--Chapuy_et_al_2018_n_304
Genes (10): ARID1A, BCL2, CARD11, CREBBP, H1-4, KMT2D, MYD88, PIM1, SPEN, TP53

Column: main.nxml--Unnamed_7
Genes (10): B2M, BTG2, HLA-A, HLA-B, KMT2D, MYD88, PIM1, TMSB4X, TNFAIP3, TP53

Column: main.nxml--Unnamed_9
Genes (10): BCL2, BTG1, CD79B, CREBBP, KMT2D, MYD88, PIM1, SGK1, TNFRSF14, TP53
